Paper: PMC11532369
Source: Rummagene, which extracts columns of genes from supplementary tables. Genes are given as human symbols even where the study used another organism, and not in the table's order.

Column: 41598_2024_Article_78553.nxml-Table_1-Gene; 41598_2024_Article_78553.nxml-Table_3-Gene
Genes (27): LYL1, GUK1, HBQ1, AHSP, CDC34, HBB, SLC25A39, ICAM3, MT-ND1, GPX1, LGALS3, PSAP, SELENBP1, ACTB, BBLN, ITGB2, HBM, RPS27, FKBP8, LILRA2, UQCR11, CD37, NCF2, SELL, HBA1, HBD, HBA2

Column: 41598_2024_Article_78553.nxml-Table_2-Gene
Genes (6): LILRA2, LGALS3, SELENBP1, ITGB2, PSAP, ACTB
